Source: Rummagene, which extracts columns of genes from supplementary tables. Genes are given as human symbols even where the study used another organism, and not in the table's order.

Genes (8): TICAM1, MMP9, MMP2, GAPDH, TLR4, STAT3, MYD88, VEGFA
Column: 41419_2020_2440_MOESM9_ESM.docx-0-Gene
Caption: Supplementary Tables

Paper: PMC7171093
